Source: Rummagene, which extracts columns of genes from supplementary tables. Genes are given as human symbols even where the study used another organism, and not in the table's order.

Genes (526): ABCB4, ABCG5, ABCG8, ABRACL, ADAD1, ADPRS, ADRA2B, AFP, AHCYL1, AKAP17A, ALAD, AMBN, AMBP, AMDHD1, ANKRD13D, ANKRD24, ANXA13, APBB1, APH1B, APOA2, APRT, ARID3C, ARL9, ARPC5L, ASCL5, ASPDH, ASPN, ASTL, ATF4, ATP5F1C, ATP6V0B, AXIN1, B3GAT3, B3GNT3, B4GALNT3, B4GALT2, BATF2, BCAM, BCL2L13, BIRC2, BPIFB2, BPIFC, BPNT1, BRS3, BSPRY, BTBD19, BTK, C1QB, C1QC, C5, C5AR1, C5AR2, CACNA1I, CACNG7, CAMKK1, CAMKK2, CASQ2, CATSPER1, CATSPERD, CBS, CCDC124, CCDC149, CCDC85B, CCIN, CCR4, CD300LG, CD79B, CDA, CDC42BPG, CDC42EP2, CDC6, CDH16, CDH24, CDK2AP2, CDKN2D, CELSR2, CHCHD2, CIAO1, CIAO2B, CIB3, CILP2, CIRSR, CLCA1, CLDN19, CNGA4, CNKSR1, CNTRL, COL8A2, COMP, CPLX4, CPNE6, CRTC1, CRTC2, CST6, CX3CL1, DCAF16, DCTN3, DDX56, DENND2C, DESI1, DHRS1, DHX34, DHX9, DIO1, DLX1, DMKN, DMTN, DNAJC8, DNMT3B, DOLPP1, DPEP1, DPEP3, DPF2, DPH2, DPH3, E2F4, EFCAB9, EFNB3, EHBP1L1, ELK1, ELSPBP1, ENOPH1, EPB41L2, ERAS, EVX2, EXOSC2, FAM91A1, FANCM, FATE1, FBXO7, FBXW11, FCER1G, FCN3, FCRL6, FGA, FGF17, FGG, FHIP2B, FITM2, FKBP10, FKBP2, FNDC5, FOXN1, FOXN4, FOXRED2, FOXS1, FSD1, FUBP1, FUCA1, FUT1, G6PC3, GAL3ST3, GALE, GALR3, GANAB, GAST, GCK, GDF10, GDF2, GFRAL, GFY, GHDC, GHRHR, GIPC3, GKN1, GLIPR1L2, GMIP, GOLT1A, GPATCH2, GPR137C, GPR143, GRB7, GRIN2D, GRP, GSDMA, GSDMB, GSS, GTF2H5, GTPBP3, GUCA2A, GYS1, HAMP, HAPLN3, HCRT, HDHD3, HENMT1, HES7, HGD, HIP1R, HMGCL, HMGCS2, HNRNPUL2, HOXD12, HOXD13, HOXD8, HPCAL4, HPX, HR, HRC, HSD17B14, HSPB1, HSPBAP1, ICAM5, IFI35, IFIH1, IFNGR1, IFT25, IGFALS, IGSF9, IL1A, IL2, IL20, IL22RA2, IL36RN, INAFM1, INPP5E, INSL3, INSL5, IQCB1, IQCE, IRF2BP1, IRF4, ISCU, ITGB6, ITIH2, JAK3, JOSD1, KANK2, KCNK6, KCNK7, KCNN3, KCNT1, KDELR1, KDM1B, KERA, KIAA0232, KIAA0513, KIF12, KIN, KLK14, KRT26, KRTDAP, LAMTOR2, LCN9, LENEP, LGI2, LGMN, LHX6, LMF2, LMNA, LPAR3, LRRC71, LRRN4CL, LTBP4, LUM, LYG1, LYG2, LYPLA2, MAG, MAJIN, MANBAL, MAP1A, MAP3K11, MAP3K19, MAP3K6, MC5R, MCAT, MCTS1, MED18, MED29, MEIS3, MEN1, METAP1D, METTL26, MEX3A, MFAP1, MIGA2, MIOX, MIX23, MLC1, MORN3, MORN5, MPO, MPZ, MPZL1, MRPL24, MRPL28, MRPL30, MRPL52, MRPS21, MTA2, MTMR11, MX2, MYBPC2, MYBPHL, MYOG, MYPOP, NAA20, NACAD, NANOS2, NCLN, NDUFB1, NDUFB10, NFRKB, NIT2, NKAPL, NKG7, NLRP14, NLRP8, NMI, NOVA2, NPM2, NPTXR, NR2C1, NTNG2, NUDT18, NUMBL, NUTM1, NYNRIN, OCEL1, OLFM2, OMD, OXSR1, P2RX1, P2RX5, P2RY8, P3H4, PABPN1L, PARD6A, PARS2, PCIF1, PCP4, PCP4L1, PCSK1N, PDCD5, PDIA2, PDIK1L, PDP2, PGLYRP3, PHF23, PHF5A, PHGDH, PHLDB3, PIGS, PIK3C2B, PIK3R6, PIM2, PIP5K1A, PLEKHA4, PM20D1, PNMT, PNPLA5, POLA2, POLDIP2, POLR2K, POP1, PPFIA4, PPP1R15A, PROSER1, PRPF3, PRPF38B, PRX, PSMA5, PSMB4, PSRC1, PTH2, PTTG1IP, PYGM, QTRT1, R3HCC1, RAB25, RAB34, RAB8B, RABGGTA, RAX, RBM42, RBP3, RCN3, REEP4, RELB, REM2, RIDA, RIN3, RNF183, RNF222, RPA2, RPF1, RPL14, RPL19, RPL27, RPL3L, RPRD2, RPS16, RPS19BP1, RPS27, RRAD, RSPRY1, RUNDC1, S100A14, S100A16, S100A2, S100A5, SBSN, SCAF1, SCRN3, SEMA4C, SERINC3, SETX, SF3B4, SGTA, SH2D3C, SH3BP2, SHD, SHKBP1, SIGMAR1, SIRAL2, SIRT6, SIVA1, SKA3, SLC10A4, SLC17A7, SLC17A8, SLC22A12, SLC22A17, SLC25A31, SLC25A42, SLC33A2, SLC35A2, SLC37A2, SLC41A1, SLC50A1, SLC67A2, SLC7A7, SLC8A2, SLC9A2, SMC1B, SMU1, SNAPC4, SNTA1, SOHLH1, SORT1, SPATA25, SPATC1, SPIRE2, ST6GALNAC4, STARD3, STK10, STX1B, STYX, SUPT5H, SV2A, SYNGR4, SYPL2, TCAP, TESMIN, TFF1, TFF2, TGM1, THAP8, THOP1, THYN1, TIMM50, TLK1, TM6SF2, TMED3, TMED6, TMEM119, TMEM143, TMEM160, TMEM208, TMEM216, TMEM60, TMEM71, TMEM81, TMEM88, TMEM9, TMIGD2, TMPRSS3, TNFAIP1, TNNC2, TNP2, TPM2, TPMT, TRAF1, TRIM3, TRIM35, TRMU, TRPV3, TSGA10IP, TSHB, TSPO, TTC24, TTC9C, TTF1, TTLL12, TTLL8, TXNDC16, TXNDC8, TXNIP, TYROBP, UBE2C, UBQLN4, UMOD, UNC119, UROD, USP10, UTP11, VAV1, VEGFB, VPS25, VPS28, WDR31, WDR88, WDR97, WRNIP1, XPO7, YKT6, ZAR1L, ZBTB3, ZBTB34, ZKSCAN4, ZNF189, ZNF283, ZNF597, ZNF79, ZSWIM1
Column: 12711_2018_391_MOESM3_ESM.xlsx-Table_S16-Unnamed_1

Genes (526): ABCB1, ABCG8, ABL1, ACAD8, ACIN1, ACO2, ADCY10, ADCYAP1R1, ADD1, ADGRE1, ADORA1, AFM, AKAP17A, AKAP7, AKT1, ALAD, ALDOB, ALDOC, AMPD1, ANAPC5, ANKRD24, ANKRD27, ANKRD54, ANTXR1, AP1M2, APH1B, APOA2, ARFIP2, ARHGEF11, ARID3C, ARL2, ARL2BP, ASMT, ASPN, ASTL, ATP13A1, ATP2A3, ATP5F1C, ATP5IF1, ATP6V0B, ATXN7L2, AXIN1, B4GALT1, B4GALT2, BATF2, BID, BPIFB6, BRCA2, BSCL2, BSPRY, C1GALT1C1, C1QB, C5, C5AR1, C5AR2, CA12, CABP2, CABP5, CACNA1I, CACNG8, CAMK2B, CAMSAP1, CATSPER1, CATSPER4, CATSPERG, CBFA2T2, CBFA2T3, CBLN3, CBX6, CCDC24, CCDC61, CCKBR, CCL17, CD164L2, CD22, CDC42BPG, CDC42EP2, CDH16, CDK9, CELF5, CELSR1, CELSR2, CES2, CFAP77, CHMP1A, CIAO2B, CIBAR2, CLASRP, CLCA4, CLTA, CNGA2, CNR2, CNTRL, COL27A1, COL5A3, COL8A2, COMP, COQ8B, CPLX4, CPSF2, CPSF7, CPT1A, CRAT, CRISPLD2, CRNKL1, CTU1, DCN, DEK, DHRS1, DHX34, DLL3, DLX1, DLX2, DMKN, DMTN, DNAH2, DNAI4, DNAJB4, DNM2, DOCK6, DOLPP1, DPEP2, DPF2, DPM3, DSCAM, DUSP15, DUSP2, EAF2, EBI3, ECM2, EFCAB9, EFS, EHD1, EIF3D, ELMO3, EML3, ENAM, ENKD1, ENTHD1, ENTR1, EPHB2, ERO1A, ETHE1, ETV2, EXOC2, FAM110D, FAM162A, FAM178B, FAM32A, FAM91A1, FASTKD4, FBXO7, FCN3, FER1L6, FGD6, FGF17, FGF21, FGG, FHIP2B, FHOD1, FKBP10, FKBP2, FNDC7, FOSL1, FOXJ3, FSD1, FUCA1, GABARAP, GAL3ST3, GALE, GALNS, GALT, GANAB, GAPDHS, GARIN5A, GCA, GDF2, GFY, GHDC, GLB1, GLIPR1, GNG5, GNPNAT1, GOLGA1, GOLGA5, GPR137C, GPR155, GRIN2D, GRWD1, GTPBP1, HAGH, HAL, HAP1, HDAC5, HDGF, HDHD3, HECA, HGH1, HJV, HMGCL, HMGCLL1, HMGCS2, HOXD11, HOXD12, HOXD13, HOXD3, HPCA, HPX, HR, HSPA4L, HTATSF1, IARS2, IFI35, IFNGR1, IFT25, IGFN1, IKZF3, IL1B, IL2, IL21, IL24, IL38, INSL3, INTS5, IRF3, ITGAE, ITGB2, JAK3, KCNK7, KCNN1, KCNT1, KDELR1, KDM1B, KIF12, KIN, KPTN, KRT27, LAMTOR2, LGI2, LGI3, LGMN, LHX6, LIM2, LMAN1, LMF2, LMNA, LOXL2, LPCAT4, LRAT, LRFN3, LRP3, LRPPRC, LRRC42, LRRC4B, LTBP4, LUM, LYG1, LYG2, MAG, MAP3K11, MAPRE1, MC2R, MCOLN2, MCRIP2, MDM4, MEIS3, METTL8, MEX3A, MFGE8, MINAR1, MIS18BP1, MLC1, MMP14, MOV10L1, MPP2, MPZ, MRPL28, MRPL52, MRPL57, MTMR11, MX1, MYBPHL, MYH7B, MYO1H, MYOG, MYPOP, NAA38, NAA60, NANOS2, NAXE, NCAPG, NCAPH2, NDEL1, NDUFB10, NECTIN2, NEURL2, NHLH2, NHLRC3, NINJ2, NIPAL2, NKAPL, NLRP5, NOP9, NOSIP, NOVA2, NPM2, NR1H4, NR2F6, NRL, NRXN2, NT5C3B, NUDT18, NUMBL, NUP210L, NUPR2, OLIG3, ORMDL3, OTUD5, OTUD7B, OXNAD1, P2RX1, P3H1, PBX4, PCNX3, PCSK1N, PDILT, PER1, PGAP3, PGAP6, PGLYRP4, PHACTR4, PHF20L1, PHTF2, PIGS, PIH1D1, PIK3R5, PIM2, PINK1, PIP5KL1, PKIG, PLEKHA4, PLEKHA6, PLVAP, PM20D1, PMVK, PNMT, PNPLA3, POGZ, POLDIP2, POLE3, POLR2G, POP1, POU3F1, PPIE, PPIP5K1, PPP1R14B, PPP1R15A, PRDM10, PRM3, PRPF3, PRPF38B, PRR22, PSMA5, PSMD3, PSMD4, PSRC1, PTCH2, PTK2B, R3HDML, RAB14, RAB25, RAB3GAP1, RABGGTA, RABL3, RALGPS1, RARA, RAX, RBBP5, RBM18, RBM23, RBMS1, RBMXL2, RBP3, RECQL4, REEP4, REG4, RIBC2, RPL12, RPL18A, RPL23A, RPL27, RPL36A, RPRD2, RPS19BP1, RPS2, RRAD, RUVBL2, S100A13, S100A14, S100A16, S100A4, SART1, SBSN, SCN4A, SCRN3, SCUBE1, SDHC, SEC16A, SELPLG, SEMA4A, SEPSECS, SERPINB1, SERTAD1, SETX, SF1, SF3B2, SF3B4, SHCBP1L, SHROOM2, SIGMAR1, SLAMF8, SLAMF9, SLC17A7, SLC22A13, SLC26A9, SLC39A1, SLC49A4, SLC67A2, SLC8A2, SMC1B, SMPDL3B, SNRNP200, SNX21, SOHLH1, SORT1, SPAG1, SPATA17, SPATA25, SPMAP2L, SRC, SSH3, STAC2, STAP2, STAT5B, STK10, STRIP1, STX4, SUGP1, SUPT5H, SVEP1, SYN3, SYNGR4, SYPL2, TAF3, TARS2, TBC1D14, TBXA2R, TCAP, TCF25, TERF2, TFF1, THOP1, TIGD3, TIMM17B, TIMM50, TLN1, TMED4, TMEM119, TMEM120B, TMEM123, TMEM150C, TMEM161A, TMEM182, TMEM218, TMEM9, TMIGD2, TMPRSS3, TNFAIP6, TNNC2, TOMM40L, TOMM70, TONSL, TRAPPC3, TRIM3, TRPM4, TRPV1, TSPAN2, TSPO, TSPOAP1, TTC22, TTC9C, TTF1, TTLL12, TTYH3, TULP2, TULP4, TXNDC9, U2AF1, UBASH3A, UBTD2, UNC119, UPF1, UXT, VAT1, VMA12, VPS37B, WDR31, WDR62, WDR76, WNK4, XRCC6, YKT6, YWHAG, ZAR1, ZBTB3, ZBTB7B, ZC3H4, ZFP36, ZGLP1, ZNF335, ZNF404, ZNF488, ZNF554, ZNF619, ZSCAN26, ZSWIM5
Column: 12711_2018_391_MOESM3_ESM.xlsx-Table_S16-Unnamed_2

Genes (439): ABCG4, ABCG5, ACAN, ACD, ACSS2, ADRA2B, ADSS1, AGAP3, AGXT, AIFM1, AIFM2, AIRE, AKAP4, ALB, ALDH18A1, AMBP, AMTN, ANKRD39, AOC1, APOBR, ARGFX, ARHGAP1, ARHGDIG, ARID3C, ARL11, ASPA, ATF4, ATG13, ATG4B, ATP6AP1, AVPI1, AXIN1, B3GAT3, BAG1, BCAT2, BCL6B, BCORL1, BGN, BLOC1S4, BPIFC, BRAT1, BRPF3, BSPRY, C11orf68, C15orf62, C19orf81, C1orf115, C2CD2L, C5, C5AR1, C5AR2, CA7, CA9, CABP4, CAMKK1, CAPRIN1, CARD9, CASD1, CASP8, CATSPER1, CBLC, CCDC149, CCDC15, CCDC38, CCDC85B, CCL22, CCNG1, CD3D, CDC42EP2, CDH16, CDHR1, CENPQ, CETN2, CHMP7, CHRNA6, CHST15, CLIP3, CLPTM1, CMTM3, CNGB1, CNOT8, CNTN2, COA5, COL12A1, COMMD7, CPA5, CPNE7, CX3CL1, DCLRE1A, DCTN3, DENND10, DHX34, DLST, DMTN, DMWD, DNAJA1, DNAJC24, DNTT, DOK2, DOK3, DOK4, DPY19L3, DPYSL4, DRAP1, DTX1, DVL2, DYDC2, DYNC2LI1, EHBP1L1, ELF4, ELOVL3, EMP3, EPRS1, EPYC, ERAS, ESF1, EWSR1, EXOC3L1, EXOSC1, FAF2, FAM184B, FAM78A, FAM89B, FANCA, FASTK, FBXW11, FCGRT, FER1L5, FGF17, FGF8, FGFR3, FHIP2B, FIBP, FOLR1, FOSL1, FOXJ2, FOXN1, FREY1, FUT2, FXYD7, GAK, GALNT15, GAMT, GATA1, GBX1, GCAT, GDAP1L1, GKN2, GLIPR1L1, GLIPR2, GLT6D1, GM2A, GMPPA, GOLGB1, GP2, GPAT2, GPBAR1, GPHA2, GPX3, GRK2, GRP, GTPBP2, GUCA1B, H1-0, HAUS5, HCRT, HCST, HDAC6, HDHD3, HEPACAM2, HINFP, HIPK4, HMX3, HNRNPDL, HR, HSCB, HSD17B14, HSD3B7, HYPK, ICAM4, IFI35, IFT20, IL17C, IL17REL, IL20RA, IL22RA2, IL36A, IL36B, ILF3, INPP4A, IP6K3, ITPRIPL1, IZUMO1, JOSD2, JUP, KCNH4, KCNK7, KDELR1, KDM6B, KERA, KIF1A, KISS1, KLHDC7B, KLHL36, KNSTRN, KRABD3, KRI1, KRT14, KRT25, KRT26, KRT9, LCN2, LCN9, LGR6, LHX3, LRIT2, LRRC3C, LRRC55, LSM12, LTBP4, LYPD3, LYPD5, MAJIN, MAMSTR, MAP3K10, MAP4K2, MAPK11, MAPK12, MAPK1IP1L, MARS2, MARVELD1, MATCAP1, MCAT, MED27, MEIS3, MEN1, MESP2, MIEF1, MIEN1, MIGA2, MMUT, MORN5, MPP3, MRPL16, MRPL50, MS4A14, MTERF1, MUC15, MZB1, NANOS2, NCBP3, NDUFA12, NDUFA8, NLRP13, NME3, NOLC1, NPAS1, NPL, NPM2, NTNG2, NUBP2, NUDT18, OCRL, OGN, OMD, OPALIN, OPN1SW, OR1B1, OR1Q1, OSGIN1, P3H4, PAF1, PAFAH1B2, PARP14, PDCD7, PDIA2, PDP2, PEX16, PHF19, PHKG1, PINLYP, PIP4K2C, PITPNM1, PITX3, PLA2G4D, PLEKHA4, PLEKHG2, PMM1, PMP2, PMPCA, POFUT4, POGLUT3, POLA2, PPA1, PPFIA3, PPM1N, PPP1R15A, PPP1R1B, PPRC1, PQBP1, PRAM1, PRDM12, PRF1, PRKCG, PROB1, PRPF4, PRRG3, PSMB7, PSMC3, PSMD10, PSME3IP1, PTK7, R3HDM4, RAB29, RAD9B, RAMP2, RASGRP2, RASIP1, RBP4, REPS1, RGS14, RIN3, RNF183, RNMT, ROM1, RPL26, RPL27, RPL3L, RPP25L, RPS10, RPS16, RPS19BP1, RPS6KL1, RRAD, RRAS, RTCB, RUNDC1, SBF1, SCN4B, SCYL2, SEC11C, SEPTIN4, SERAC1, SFXN4, SH3GLB2, SHKBP1, SIRAL2, SLAIN2, SLC10A4, SLC12A4, SLC13A2, SLC22A11, SLC23A1, SLC25A14, SLC25A5, SLC34A1, SLC35A2, SLC39A13, SLC41A1, SLC5A12, SLC9A2, SOCS4, SOD3, SOHLH1, SOST, SPC24, SPTBN4, ST6GALNAC6, STARD3, STK10, STK32C, STK36, STMN4, STX6, SUPT5H, SYNGR4, SYT3, TACC3, TBC1D10C, TBC1D23, TCAP, TFF1, TFF2, TFF3, TIMM50, TMEM127, TMEM129, TMEM138, TMEM143, TMEM176A, TMEM183A, TMEM45B, TMPRSS4, TMUB1, TNFAIP1, TOB2, TOR1B, TPGS1, TRAF1, TRAPPC2L, TRAPPC5, TREML1, TRIOBP, TSPO, TTC9B, TTLL8, TTPAL, TUBG2, TXN, TXN2, UBTD1, UBXN1, UNC119, UPK3A, UQCC3, UQCC6, UQCRQ, USF2, VAT1, VPS26B, VSIG1, WDR31, WIPF2, WRAP53, WWC1, XPO7, YBEY, YIF1B, ZBTB43, ZC3H18, ZDHHC5, ZDHHC7, ZMIZ1, ZNF408, ZNF428, ZNF467, ZNF618, ZSWIM1, ZSWIM3
Column: 12711_2018_391_MOESM3_ESM.xlsx-Table_S17-Table_S17_Presence_of_intergenic_lncRNAs_both_in_cattle_and_human_in_regions_of_conserved_synteny

Genes (440): AAMP, ABCG4, ABCG5, ABCG8, ABRACL, ADAMTS14, ADGRD2, ADM2, ADRA2B, AFP, AGAP3, AGXT, AIFM1, AKAP9, ALAD, AMBN, AMBP, AMDHD1, ANKRD13D, ANKRD2, ANPEP, AOC1, APLN, APLNR, ARHGAP1, ARID3C, ASB10, ASIC4, ASPDH, ASPN, ASTL, ATF4, ATG4A, ATP2B3, AXIN1, B3GAT3, BATF2, BBLN, BCAM, BOLL, BPIFC, BPNT1, BSPRY, C11orf68, C19orf81, C21orf58, C3AR1, C5, C5AR2, CACNA1I, CACNG7, CADM4, CAMKK1, CARNS1, CCDC102A, CCDC117, CCDC136, CCDC149, CCDC85B, CCIN, CCL17, CCNB3, CCNP, CD300LG, CD3G, CDC34, CDC42BPG, CDC42EP2, CDC6, CDH16, CDK2AP2, CDKN2D, CENPQ, CHCHD1, CHCHD2, CHMP5, CIAO1, CIAO2B, CLPX, CMTM4, CNTRL, COA5, COX7A2, CPA1, CX3CL1, CYBA, DAZAP1, DCAF16, DCTN3, DDX41, DESI1, DHX34, DHX9, DLL3, DMTN, DNMT3B, DOLPP1, DPEP1, DPEP3, DPF2, DPH3, DRAP1, DTX3, DTYMK, DUSP3, E2F4, EBPL, EFCAB9, EFNB3, EHBP1L1, ELF4, ELOVL3, ENOPH1, ERAS, EXOC3L1, EXOSC2, EXPH5, F2, FABP9, FATE1, FBXO40, FBXO7, FCER2, FGF17, FGFR3, FHIP2B, FIBIN, FITM2, FKBP10, FLACC1, FOLR2, FOSL1, FOXN1, FOXRED2, FUT1, FXYD5, G6PC3, GAL3ST3, GALR3, GANAB, GAS2L1, GBF1, GBX1, GCAT, GDI1, GEMIN5, GHDC, GKN1, GLIPR1L2, GLYATL3, GOLT1A, GPR119, GRB7, GRIN2D, GRP, GSDMA, GSS, GTF2H5, H1-0, HAMP, HAPLN3, HCRT, HDAC6, HDHD3, HINFP, HMX2, HR, HRC, HSD17B14, HSPBAP1, ICAM5, IFI35, IFNGR1, IGFALS, IKBIP, IL17C, IL22RA2, IL27, IL36B, IL36RN, IMMP1L, INPP5E, IQCB1, IQCE, IRGQ, IVD, IZUMO1, KANK2, KCNH2, KCNK6, KCNK7, KCNT1, KDELR1, KERA, KIAA0232, KIAA0513, KIF12, KISS1R, KRT14, KRT16, KRT26, KRT27, LARGE2, LCN9, LEAP2, LEMD2, LETM1, LGALS3, LGI2, LGMN, LHX6, LMAN2L, LRIT1, LRIT2, LRRC27, LRRN4CL, LTBP4, LUM, MAB21L4, MAD2L1BP, MAJIN, MAMSTR, MAP3K11, MAPK11, MAPK1IP1L, MARVELD1, MC5R, MED19, MED29, MEIS3, MEN1, MFAP1, MIGA2, MLC1, MORN5, MR1, MRPL18, MRPL28, MRPS10, MRPS34, MS4A5, MTARC2, MZB1, NAT10, NCAPH, NDUFAF5, NDUFB10, NECAB2, NFRKB, NHLRC2, NIT2, NLRP8, NLRX1, NOLC1, NOVA2, NPFFR1, NPM2, NPM3, NR2C1, NSDHL, NTNG2, NUDCD2, NUDT18, NUMBL, OAT, OMD, OPALIN, OR1B1, OR1L1, P2RX1, P3H4, PABPN1L, PACSIN1, PARD6A, PCSK1N, PDCD5, PDE6C, PDIA2, PDP2, PEX16, PFKL, PFN3, PGF, PHF23, PHF5A, PHLDB3, PIGS, PIM2, PITX3, PLA2G4F, PLEKHA4, PLEKHH3, PLPP7, PLXNB2, PM20D1, PNMT, PNPLA1, POLDIP2, PPFIA4, PPIF, PPP1R15A, PPTC7, PRDX3, PROB1, PRX, PRXL2A, PSMC3, PSMD10, PYGM, QSOX2, QTRT1, R3HCC1, RAB33A, RAPSN, RARS1, RASAL1, RASIP1, RAX, RBM42, RCN3, REEP4, RELB, RND2, RNF183, RNF222, RNF44, RPL27, RPS16, RPS19BP1, RPS6KL1, RRAD, RSPH6A, RSPRY1, SCAF1, SCN2B, SCN4B, SEMA4C, SEPTIN4, SERINC3, SETX, SFXN4, SGCE, SHANK1, SHKBP1, SIDT2, SIGMAR1, SIRAL2, SIVA1, SLC10A4, SLC16A13, SLC17A8, SLC22A12, SLC34A1, SLC35A2, SLC36A3, SLC37A2, SLC41A1, SLC5A12, SLC67A2, SLC8A2, SMC1B, SMU1, SNAPC4, SOHLH1, SPATA24, SPATA25, SPIRE2, SPMIP8, SRF, ST6GALNAC4, STARD3, STEEP1, STK10, STK32C, STX1B, SUPT5H, SYCE3, SYNGR4, TACC3, TCAP, TCTN3, TDG, TFF1, TFF2, THAP1, THAP8, THYN1, TIMM50, TLL2, TMEM134, TMEM143, TMEM160, TMEM175, TMEM216, TMEM81, TMEM88, TMPRSS3, TMUB1, TNFAIP1, TNIP1, TOR1A, TPM2, TRAF1, TREM2, TRIM35, TRPV3, TSGA10IP, TSPO, TTC9B, TTLL12, TTLL4, TTLL8, TULP2, TXNDC8, TYROBP, TYSND1, UBE2T, UBXN1, UMOD, UNC119, UNC50, USP10, VASP, VAT1, VPS25, VPS50, WDR31, XPO7, ZAR1, ZBTB34, ZBTB6, ZDHHC16, ZFYVE19, ZFYVE27, ZNF189, ZNF283, ZNF408, ZNF414, ZNF467, ZSWIM1
Column: 12711_2018_391_MOESM3_ESM.xlsx-Table_S17-Unnamed_1

Genes (441): ABCG4, ABCG8, ABL1, ABTB2, ACAD8, ACO2, ADGRG5, ADRB1, AFF4, AFM, AGAP3, AIFM1, AIP, AKT1, AKT2, ALAD, ALDOB, ALDOC, ANKRD27, ANKRD54, ANTXR1, ANXA6, AP1M2, AP3S2, APAF1, ARHGEF25, ARID3A, ARID3C, ARL2, ARL2BP, ASB10, ASPN, ASTL, ATG4A, ATP2A3, AXIN1, B4GALT1, BAHD1, BATF2, BBOX1, BNIP5, BRCA1, BSCL2, BSPRY, BUB3, C11orf68, C5, C6orf141, C9orf78, CABP2, CACNA1I, CACNG8, CALCR, CAMSAP1, CATSPERG, CBFA2T3, CCDC187, CCDC61, CCL17, CCNP, CCNQ, CCR10, CDC42BPG, CDC50A, CDH16, CDHR2, CELF1, CEP41, CES2, CFAP410, CFAP73, CFAP97D1, CHMP1A, CHPF, CIAO2B, CIAPIN1, CIBAR2, CILP, CIZ1, CKAP5, CLASRP, CLEC11A, CLEC4G, CLTA, CNGA2, CNNM4, CNOT12, CNTRL, COL27A1, COL4A6, COQ8B, CPLX4, CPSF7, CPT1B, CRAT, CRISPLD2, CROCC2, CUL9, CYBA, CYP27A1, CYP51A1, DCN, DDX10, DENND6B, DGKK, DGKQ, DHX34, DLGAP5, DLL3, DMTN, DNAH2, DNAJC18, DNM2, DOCK6, DOLPP1, DPEP2, DPF2, DRAP1, DRC11L, DUSP2, DYNC1LI2, E2F4, EAF2, ECM2, EFCAB9, EHD1, EIF2B2, EIF3D, ELMO3, ELOVL3, ELP4, EME2, ENAM, ENKD1, ENTHD1, ENTPD1, ENTR1, ERAS, ETHE1, ETV2, F12, F2, FABP4, FAM178B, FAM187B, FAM193B, FAM50A, FBLL1, FBXO7, FGD6, FGF17, FGF21, FGFR3, FHIP2B, FIBIN, FKBP10, FLNC, FOSL1, FRA10AC1, FRYL, FUT1, GABARAP, GALR3, GALT, GANAB, GBF1, GBX1, GCAT, GHDC, GLIPR1, GLT8D2, GLYATL3, GOLGA5, GRIN2D, GRK5, GRWD1, GZMM, HAGH, HAL, HCLS1, HDAC5, HDHD3, HECA, HMMR, HOGA1, HR, IARS2, IER5, IFI35, IFNGR1, IKZF3, IL36RN, IL38, ING5, INPPL1, INTS5, IRF3, IZUMO1, JAML, KCNH2, KCNK7, KCNT1, KDELR1, KIF12, KPNA3, KPTN, KRT16, KRT17, KRT27, KRT28, LARGE2, LETM1, LGALS3, LGI2, LGI3, LHX6, LOXL2, LRFN3, LRIT1, LRPPRC, LRRC20, LRRC27, LRRC4B, LRRN4CL, LTBP4, LUM, MAB21L4, MAG, MAP3K11, MAPRE1, MC2R, MEIS3, MFGE8, MGAT4A, MIOX, MLC1, MLN, MMS19, MOV10L1, MPP2, MRPL22, MRPL28, MS4A1, MTARC1, MVD, MYH7B, MYO1F, MYOG, NAA38, NCAPG, NDEL1, NECAP1, NECTIN2, NEURL2, NEURL3, NFKB2, NFX1, NHERF4, NKX1-2, NLRP5, NLRX1, NOS3, NOSIP, NPM2, NR1H4, NR5A1, NRXN2, NSD2, NT5C3B, NUCB1, NUDT18, NUMBL, NUPR1, NUPR2, OGA, OLIG3, OPA3, OR1L1, OR1L3, OTUD5, OXNAD1, P2RX1, PCNT, PCNX3, PCSK1N, PDILT, PEG10, PFN3, PGAP3, PGAP6, PGF, PHF21A, PIGS, PIM2, PIP5KL1, PITX3, PKIG, PLAUR, PLCL1, PLEKHA4, PLEKHA6, PLXNB2, PM20D1, PNKD, PNLDC1, PNMT, POLDIP2, POLE3, PPP1R12B, PPP1R14D, PPP1R15A, PRDM10, PRDX3, PROB1, PRRC2B, PSMD3, PTK2B, PWWP2B, R3HDML, RAB14, RAB33A, RALGPS1, RAPSN, RARA, RASIP1, RASL10A, RAX, RBBP5, RBM18, RBMX2, REEP4, RGR, RIBC2, RND2, RNF170, RPS15, RPS19BP1, RPS2, RPS6KB2, RRAD, RSPH9, SAR1A, SART1, SCN2B, SCUBE1, SEC16A, SEL1L2, SELENOV, SEPSECS, SERTAD1, SETX, SF1, SF3B2, SFRP5, SHANK1, SHCBP1L, SIGMAR1, SLC16A11, SLC26A9, SLC36A2, SLC38A8, SLC49A4, SLC8A2, SMC1B, SNRNP200, SOHLH1, SPATA24, SPATA25, SPDEF, SSH3, STAT5B, STX4, SUPT5H, SVEP1, SYMPK, SYN3, SYNGR4, TAGLN, TBATA, TBC1D14, TCAP, TCF25, TCN1, TCTN1, TEX14, TFF1, TIGD3, TIMM17B, TIMM50, TLL2, TLN1, TM9SF3, TMEM150C, TMEM182, TMEM218, TMPRSS3, TMX2, TOMM70, TRAK2, TREML2, TRERF1, TRPM4, TRPV1, TSGA10IP, TSPAN14, TTF1, TTLL12, TTYH3, TULP2, TULP4, UBASH3A, UBE2A, UBE4A, UBTD2, UNC119, UNC50, VAT1, VMA12, VPS39, WDR31, WDR62, WDR76, WNK4, XBP1, XPNPEP2, XRCC6, ZAR1, ZBTB26, ZC3H4, ZCCHC24, ZFP36, ZFYVE27, ZGLP1, ZNF185, ZNF280C, ZNF319, ZNF404, ZNF408, ZNF576, ZNF862, ZSWIM8
Column: 12711_2018_391_MOESM3_ESM.xlsx-Table_S17-Unnamed_2

Genes (16): ACTB, ACVR2B, BMP5, C14orf39, CMTM8, CPXM2, HIKESHI, KRT7, NMB, PDRG1, SLC1A5, SOD3, SPATA17, TMEM11, TRIP6, VEZF1
Column: 12711_2018_391_MOESM3_ESM.xlsx-Table_S18-Unnamed_5

Genes (21): AP2S1, CCDC149, CHST15, CLIP2, CMKLR2, CMTM7, EED, EXOG, FBXL18, FZD4, HMGCLL1, KRT80, NATD1, PCCB, RAP1B, RRP15, SEC11A, SIX6, SLC12A9, SRSF1, XKR7
Column: 12711_2018_391_MOESM3_ESM.xlsx-Table_S18-Unnamed_6

Genes (21): ARHGAP35, ATG101, CCM2L, CMTM6, DYNLL2, EPHB4, GFRAL, LGI2, MAP2K3, MSL2, OAT, PICALM, PRSS23, RFC2, SAXO6, SCN5A, SIX1, TGFB2, TNRC18, ZDBF2, ZNF592
Column: 12711_2018_391_MOESM3_ESM.xlsx-Table_S18-Unnamed_8

Genes (12): ADAM23, CCDC83, DYNC1LI1, HCK, HCRTR2, IL22, LAT2, ME3, NPAS1, NR4A1, PPP2R3A, SEPSECS
Column: 12711_2018_391_MOESM3_ESM.xlsx-Table_S18-Unnamed_9

Paper: PMC5926538 (part 4 of 5)
